Paper: PMC11726268
Gene lists read by software from the paper's tables and supplementary files (Rummagene). Names were converted to human gene symbols, whatever the organism studied; row order is not kept.

Column: PRCA-19-e202400010.nxml-TABLE_1-Gene_symbols
Genes (10): ADK, HSPA14, TMSB10, RRBP1, HARS1, TPM4, EPS15, PYGB, TGM2, S100A6
